Paper: PMC6008400
Source: Rummagene, which extracts columns of genes from supplementary tables. Genes are given as human symbols even where the study used another organism, and not in the table's order.

Column: 41416_2018_89_MOESM2_ESM.xls-Table_2a-gene
Caption: shown definitively to be shared between the BBD and IBC (Fig. 1b, Supplementary Table **2b**)  Supplementary Table 2
Genes (85): ERBB4, PIK3R1, CDH1, NCOA3, AURKA, CAV1, SMG1, ARID1B, LYN, LY9, MAP3K1, AKT3, TBX3, NCOR2, FBXW7, ERBB3, MDM4, KMT2C, PTEN, MYB, MAGI3, FOXA1, JAK1, NCOR1, CASP8, INSRR, MAP3K4, TGFB1, KMT2D, BIRC6, KIT, PRKDC, NOTCH4, MAP2K4, RUNX1, FZD7, MYBL2, PDGFRA, MDM2, CYBA, MED12, CSF1R, MTOR, PRLR, MAP3K13, ATR, XBP1, AGTR2, PIN1, CBFB, ARID1A, TP53, GATA3, JAK2, BRAF, CDKN1B, XPC, DDR1, KRAS, PIK3CA, CTCF, RERG, RB1, LTK, PPP2R2A, SF3B1, RB1CC1, SMARCD1, BRCA2, ERBB2, AKT2, AKT1, KMT2A, SLAIN1, ATM, NF1, FOXC1, BRCA1, RELN, TAB1, TGFB2, MET, ESR1, MTAP, TAB2

Column: 41416_2018_89_MOESM2_ESM.xls-Table_2b-gene_name
Caption: shown definitively to be shared between the BBD and IBC (Fig. 1b, Supplementary Table **2b**)  Supplementary Table 2
Genes (16): PDGFRA, PIK3R1, GATA3, PIK3CA, JAK1, KMT2A, CBFB, TP53, NF1, MED12, NCOR2, KMT2C, FOXC1, AKT1, MET, RELN

Column: 41416_2018_89_MOESM1_ESM.docx-0-KRAS
Caption: 90.4× with no significant difference in overall mutation burden (via paired t-test, Supplementary Table **2a**)  Supplementary Table 1
Genes (13): MYBL2, BIRC6, ERBB2, LTK, SMG1, TAB1, NCOR1, PDGFRA, AKT2, CTCF, KMT2A, FBXW7, BRCA1

Column: 41416_2018_89_MOESM1_ESM.docx-0-MYB
Caption: 90.4× with no significant difference in overall mutation burden (via paired t-test, Supplementary Table **2a**)  Supplementary Table 1
Genes (13): FOXC1, GATA3, PIK3CA, BRCA2, LYN, ATM, ERBB3, TAB2, FOXA1, BRAF, AKT3, PIN1, PIK3R1

Column: 41416_2018_89_MOESM1_ESM.docx-0-NF1
Caption: 90.4× with no significant difference in overall mutation burden (via paired t-test, Supplementary Table **2a**)  Supplementary Table 1
Genes (12): INSRR, MDM2, NCOA3, CDH1, ARID1B, ERBB4, NOTCH4, FZD7, TGFB1, RB1, PTEN, PPP2R2A

Column: 41416_2018_89_MOESM1_ESM.docx-0-SF3B1
Caption: 90.4× with no significant difference in overall mutation burden (via paired t-test, Supplementary Table **2a**)  Supplementary Table 1
Genes (13): JAK1, MAP2K4, CDKN1B, MAGI3, AURKA, RB1CC1, TBX3, MDM4, NCOR2, RUNX1, TGFB2, PRKDC, MTOR

Column: 41416_2018_89_MOESM1_ESM.docx-0-AKT1
Caption: 90.4× with no significant difference in overall mutation burden (via paired t-test, Supplementary Table **2a**)  Supplementary Table 1
Genes (11): MAP3K13, PRLR, AGTR2, CASP8, JAK2, ARID1A, RERG, TP53, CSF1R, MAP3K1, XBP1

Column: 41416_2018_89_MOESM1_ESM.docx-0-CBFB
Caption: 90.4× with no significant difference in overall mutation burden (via paired t-test, Supplementary Table **2a**)  Supplementary Table 1
Genes (12): CAV1, MAP3K4, MET, MTAP, ATR, DDR1, MED12, ESR1, SMARCD1, KMT2C, RELN, KIT
